Paper: PMC6636070
Source: Rummagene, which extracts columns of genes from supplementary tables. Genes are given as human symbols even where the study used another organism, and not in the table's order.

Column: 13287_2019_Article_1306.nxml--Gene_name
Caption: The interactions between proteins coded by DE mRNAs are shown in Fig. **5**  The top 10 co-expression pairsFLRT2DSG3SLC7A2FNDC1KREMEN1ALDH2DPP4
Genes (20): C8A, CCL20, CCL8, COXFA4L3, CSF2, CXCL10, CXCL3, CXCL5, CXCL6, CXCL8, DLC1, GIMAP8, IGF1, LIPK, LIPM, PDE4D, RERG, SAA2, STON1-GTF2A1L, TNIP3

Column: 13287_2019_Article_1306.nxml--Gene
Caption: The interactions between proteins coded by DE mRNAs are shown in Fig. **5**  The top 10 co-expression pairsFLRT2DSG3SLC7A2FNDC1KREMEN1ALDH2DPP4
Genes (7): ALDH2, DPP4, DSG3, FLRT2, FNDC1, KREMEN1, SLC7A2
